Gene lists read by software from the paper's tables and supplementary files (Rummagene). Names were converted to human gene symbols, whatever the organism studied; row order is not kept.

Genes (17): TRPV4 TRPV6 TRPV5 TRPC4 TRPV3 MCOLN1 PKD2 TRPV1 TRPC6 TRPM8 TRPA1 TRPM7 TRPM4 TRPV2 MCOLN3 TRPM2 TRPC3
Column: JGP_201812124.nxml--TRP_channel
Caption: in green (TRPC3, TRPC6, and TRPP2). For the PDB codes of the structures, see **Table 1**  Structures of TRP channelsTRPV1TRPV2TRPV3TRPV4TRPV5TRPV6TRPA1TRPM2TRPM4TRPM7TRPM8TRPC3TRPC4TRPC6TRPP2NOMPCTRPML1TRPML3

Paper: PMC6219692
